Paper: PMC12603061
Source: Rummagene, which extracts columns of genes from supplementary tables. Genes are given as human symbols even where the study used another organism, and not in the table's order.

Column: 41420_2025_Article_2809.nxml-Table_1-Target
Genes (13): ATG2B FOXO3 HOXB13 HSD17B4 LDHA LDHB MST1 PGK1 RAN RB1CC1 SHMT2 TFEB TPD52
